Source: Rummagene, which extracts columns of genes from supplementary tables. Genes are given as human symbols even where the study used another organism, and not in the table's order.

Genes (7): CCL28 DECR1 DNAJA4 GNE GSTO1 LEPR ZNF300
Column: 13148_2016_Article_238.nxml--Gene
Caption: To find genomic regions with DNAm differences in IUGR, we used bump hunting [**1**]  Differentially methylated regions (DMR). Shown are the DMRs with the significance level p < 0.05 as reported by the bumphunter software and spanning at least three CpGs with the average DNA methylation differences (delta beta) between IUGR and healthy twins above 10 % by magnitude in all CpGs. The DMRs are sorted by the magnitude of delta-beta differences. DMR length is measured in basepairs. Gene matches represent the overlaps between the DMR and the gene’s body or promoter region up to 1500 bp from the transcription start site. Genome coordinates are given with respect to hg19 genome assemblyDECR1ZNF300DNAJA4CCL28LEPRHSPA1A/LGSTO1GNE

Genes (94): AJAP1 ANAPC11 ANK1 ARHGEF10L ARL9 BCL11B BCLAF1 BTNL2 CACNA1E CACNA1H CCL28 CCSER1 CDH10 CDH13 CNTN4 CRH DECR1 DIP2C DLG2 DNAH11 DPP10 EBF1 EOMES ERICH3 FGF14 FRMD4A GABBR1 GNE GPC6 GRIN2B GSTO1 HFE HLA-DQA2 HS3ST4 HS6ST3 HSPB6 KCNJ16 KCNQ2 KNDC1 LEPR LMF1 LRAT LZTFL1 MAML2 MAPT MSRA NLRP5 NPY2R NR4A3 NXPH1 NXPH4 OPCML OR14J1 PCDHB1 PCDHB4 PLCB4 PRDM16 PRKCZ PTPRN2 RASA3 RBFOX1 RDH13 REM1 RNF175 RORB SATB2 SDK2 SERPINH1 SKIDA1 SLC18A1 SLC6A1 SLC6A3 SLIT2 SLITRK1 SPG7 ST3GAL1 STK32C SYNJ2 TEAD3 TFAP2B TLX1 TMEM37 TSC22D1 TSNARE1 VAX1 VGLL4 WNK2 WNT3 XKR6 ZIC4 ZNF175 ZNF300 ZNF470 ZNF785
Column: 13148_2016_238_MOESM2_ESM.xlsx-Table_S3_-_Affected_CpGs-Unnamed_1

Genes (85): ALX4 ANKAR ARL9 BHLHE22 BTNL2 CACNA1E CCL28 CCSER1 CDH10 CDH13 CHP2 CNTN4 CNTNAP4 CRH CUZD1 CYP11A1 DECR1 DIP2C DNAH11 DPP10 EOMES FGF14 FRMD4A GABRR1 GPC6 GSTO1 HFE HLA-DQA2 HOXD10 HS3ST4 HS6ST3 HSPB6 IAH1 IRX5 KNDC1 KRTAP21-1 LHFPL3 LMF1 LOX LRAT LVRN LZTFL1 MAML2 MAS1 MDGA2 NEUROD4 NLRP5 NLRP8 NPY2R NXPH1 NXPH4 OPCML OR14J1 OR1D2 OR4E2 PCDHB1 PCDHB4 PIEZO2 RASA3 REM1 RNF175 RORB SDK2 SERPINH1 SKIDA1 SLC6A1 SLC6A3 SLITRK1 SLITRK3 STK32C SYNJ2 TAS2R38 TEAD3 TLX1 TMEM37 TSNARE1 VAX1 WFDC6 WNK2 WNT3 XKR6 ZNF175 ZNF300 ZNF470 ZNF785
Column: 13148_2016_238_MOESM2_ESM.xlsx-Table_S3_-_Affected_CpGs-Unnamed_10

Paper: PMC4915063
